Paper: PMC6175534
Source: Rummagene, which extracts columns of genes from supplementary tables. Genes are given as human symbols even where the study used another organism, and not in the table's order.

Column: pgen.1007694.s008.xlsx-ortholog_EV_protein_list-List_of_frequently_observed_EV-associated_proteins_Drosophila_orthologs_of_the_ExoCarta_top_100_list
Caption: in EVs from Drosophila cultured cells [46–49]; the resulting list contained 544 nonredundant proteins (**S3 Data**)  Two lists of EV-associated proteins: Proteins detected in EVs from Drosophila cultured cells, and Drosophila orthologs of the ExoCarta mammalian “top 100” list.(XLSX)  Click here for additional data file
Genes (72): ACLY, ACTB, ACTN4, AHCY, ALB, ALDOA, ANXA11, ARF1, ATP1A1, BSG, CCT2, CCT3, CCT5, CD63, CD81, CDC42, CFL1, CLIC1, CLTC, EEF1A1, EEF2, EHD4, ENO1, EZR, FASN, FLNA, FLOT1, GAPDH, GDI2, GNAI2, GNAS, GNB2, H4C1, H4C14, H4C2, HSP90AA1, HSPA1A, HSPA5, HSPA8, ITGA6, ITGB1, KPNB1, LAMP2, LDHB, MYH9, PDCD6IP, PGK1, PKM, PRDX1, RAB14, RAB1A, RAB5A, RAB7A, RAB8A, RAC1, RAN, RAP1B, RHOA, SDCBP, SLC3A2, STOM, TCP1, THBS1, TKT, TPI1, TSG101, TUBA1A, TUBA1C, UBA1, VCP, YWHAB, YWHAE
